Paper: PMC9272778
Source: Rummagene, which extracts columns of genes from supplementary tables. Genes are given as human symbols even where the study used another organism, and not in the table's order.

Column: Table_2.docx-0-Mode; Table_1.XLSX-Sheet1-Mode
Caption: and duration of fixations, visits, and heatmaps were examined also for behavioral patterns (see **Appendix**)  Click here for additional data file
Genes (5): NDUFB6 SHC2 SI SLC4A1 STATH
